Paper: PMC3891568
Gene lists read by software from the paper's tables and supplementary files (Rummagene). Names were converted to human gene symbols, whatever the organism studied; row order is not kept.

Column: v1.xml-Table_1-LDL-c
Genes (13): ABCA1 APOB CELSR2 CETP GALNT2 GCKR HMGCR LDLR LIPC LIPG LPL PCSK9 TRIB1

Column: v1.xml-Table_2-Unnamed_3; v1.xml-Table_3-Unnamed_3
Genes (6): AFF1 FADS1 PPP1R3B SETD9 SLC39A8 TTC39B

Column: v1.xml-Table_4-Nearest_locus_loci
Genes (19): ABCA1 AFF1 APOB CELSR2 CETP FADS1 GALNT2 GCKR HMGCR LDLR LIPC LIPG LPL PCSK9 PPP1R3B SETD9 SLC39A8 TRIB1 TTC39B
